Paper: PMC10704839
Source: Rummagene, which extracts columns of genes from supplementary tables. Genes are given as human symbols even where the study used another organism, and not in the table's order.

Column: 12859_2023_5521_MOESM3_ESM.xls-Table_S1-Unnamed_1; 12859_2023_5521_MOESM3_ESM.xls-Table_S3-Unnamed_1
Caption: yellow. A table containing the exact FDR values can be found in Additional file **3**  Additional file 3. Table S1 Synonymous candidates v.s. Non-synonymous Drivers(PCAWG) mutual exclusivity analysis: Columns are cohort tested, synonymous candidate gene, PCAWG driver gene, number of patients have mutations in both genes, number of patients only have mutations in synonymous candidate gene, number of patients only have mutations in PCAWG driver gene, number of patients don’t have mutations in either of the genes, Fisher’s exact test statistics(odds ratio), Fisher’s exact test p-value(left-tail), Benjamini-Hochberg corrected q value. Table S2: Non-synonymous Drivers(PCAWG) vs. Non-synonymous Drivers(PCAWG) mutual exclusivity analysis: Columns are cohort tested, first PCAWG driver gene, second PCAWG driver gene, number of patients have mutations in both genes, number of patients only have mutations in first PCAWG driver gene, number of patients only have mutations in second PCAWG driver gene, number of patients don’t have mutations in either of the genes, Fisher’s exact test statistics(odds ratio), Fisher’s exact test p-value(left-tail), Benjamini-Hochberg corrected q value. Table S3: Synonymous candidates vs. Non-synonymous Drivers(PCAWG) co-occurrence analysis: Columns are cohort tested, synonymous candidate gene, PCAWG driver gene, number of patients have mutations in both genes, number of patients only have mutations in a synonymous candidate gene, number of patients only have mutations in PCAWG driver gene, number of patients don’t have mutations in either of the genes, Fisher’s exact test statistics (odds ratio), Fisher’s exact test p-value(right-tail), Benjamini-Hochberg corrected q value. Table S4: Cander drivers identified in Tokheim et al. using different algorithms: Columns A-I are driver genes detected by Tokheim et al. with different algorithms. Column J is candidate genes identified by MutSigCVsyn. For each column, genes that are overlapped with MutSigCVsyn candidates are highlighted in red. Table S5: BCL2 synonymous mutations in PCAWG & overlap with synMICdb. Table S6: gProfiler analysis on MutSigCVsyn candidate genes: output of gProfiler analysis result using all synonymous candidate genes. Table S7: Synonymous candidate genes and FDR q values identified by MutSigCVsyn in PCAWG: Detailed q-value data for figure 3C heatmap
Genes (23): ACTA1 ACVRL1 BCL2 DMRTB1 H2BC12 H4C5 ITLN1 KLHL21 LONRF3 MAGEC1 NCAN NOL9 PPWD1 PURA RTL3 RTN4 SH3BGR SIGLEC15 SOX18 SRSF2 TMEM129 TP53I3 ZNF648

Column: 12859_2023_5521_MOESM3_ESM.xls-Table_S1-Unnamed_2; 12859_2023_5521_MOESM3_ESM.xls-Table_S3-Unnamed_2
Genes (93): ACVR1B ACVR2A AJUBA AKT1 ALB APC APOB ARHGAP35 ARID1A ARID2 ATM ATRX AXIN1 B2M BAP1 BRAF BRD7 BTG1 CAMK1 CARD11 CASP8 CBFB CDC50A CDKN1A CDKN2A CREBBP CTCF CTNNB1 DAXX DDX3X DYNC1I1 EBF1 EEF1A1 EZH2 FBXO11 FBXW7 FGFR1 FOXA1 GATA3 GNA13 GNAI2 GRB2 HLA-B HRAS IRF4 KDM6A KEAP1 KLHL6 KMT2D KRAS MAP2K4 MAP2K7 MAP3K1 MEF2B MEN1 MYD88 NF1 NFKBIE NOTCH1 NXF1 PA2G4 PIK3CA PIK3R1 PLK1 PPP2R1A PRKCD PTEN RB1 RBM10 RELA RHOA RIPK4 RNF43 RPL22 RPL5 RPS6KA3 RRAGC SETD2 SETDB1 SF3B1 SMAD4 SMARCA4 SPOP SRSF7 STAT3 STAT6 TBL1XR1 TGFBR2 TMSB4X TNFRSF14 TP53 ZFP36L2 ZNF292

Column: 12859_2023_5521_MOESM3_ESM.xls-Table_S2-Unnamed_1
Genes (107): ACVR1B ACVR2A AJUBA AKT1 ALB APC APOB ARHGAP35 ARID1A ARID2 ATM AXIN1 B2M BAP1 BRAF BRD7 BRPF1 BTG1 CAMK1 CARD11 CASP8 CBFB CDC50A CDKN1A CDKN2A CREBBP CTCF CTDNEP1 CTNNB1 DAXX DDX3X DYNC1I1 EBF1 EEF1A1 FBXO11 FBXW7 FGFR3 FOXA1 GATA3 GNA13 GNAI2 GRB2 HLA-B HRAS IDH1 IRF4 KBTBD4 KDM5C KDM6A KEAP1 KLHL6 KMT2C KMT2D KRAS LATS1 LDB1 MAP2K4 MAP2K7 MAP3K1 MEF2B MEN1 MTOR MYD88 NF1 NFKBIE NOTCH1 NRAS NXF1 PA2G4 PBRM1 PCBP1 PIK3CA PIK3R1 PPP2R1A PRKAR1A PRKCD PTCH1 PTEN RB1 RBM10 RELA RHOA RNF43 RPL22 RPL5 RPS6KA3 RRAGC SETD2 SETDB1 SF3B1 SMAD2 SMAD4 SMARCA4 SMO SPOP SRSF7 STAT3 STAT6 TBL1XR1 TBR1 TCF7L2 TGFBR2 TMSB4X TNFRSF14 TP53 VHL ZFP36L2

Column: 12859_2023_5521_MOESM3_ESM.xls-Table_S2-Unnamed_2
Genes (106): ACVR1B ACVR2A AJUBA AKT1 ALB APC ARHGAP35 ARID1A ARID2 ATM ATRX AXIN1 B2M BAP1 BRAF BRD7 BRPF1 BTG1 CAMK1 CARD11 CASP8 CDK12 CDKN1A CDKN2A CREBBP CTCF CTDNEP1 CTNNB1 DAXX DDX3X DYNC1I1 EBF1 EEF1A1 EZH2 FBXO11 FBXW7 FGFR1 FGFR3 FOXA1 GATA3 GNA13 GNAI2 GRB2 HLA-B HRAS IDH1 IRF4 KBTBD4 KDM5C KDM6A KEAP1 KLHL6 KMT2C KMT2D LDB1 MAP2K4 MAP2K7 MAP3K1 MEF2B MTOR MYD88 NF1 NFKBIE NOTCH1 NRAS NXF1 PBRM1 PCBP1 PIK3CA PIK3R1 PLK1 PPP2R1A PRKAR1A PRKCD PTCH1 PTEN RB1 RBM10 RELA RHOA RIPK4 RNF43 RPL22 RPL5 RPS6KA3 RRAGC SETD2 SETDB1 SMAD2 SMAD4 SMARCA4 SMO SOX9 SRSF7 STAT3 STAT6 STK11 TBL1XR1 TBR1 TCF7L2 TGFBR2 TMSB4X TNFRSF14 TP53 ZFP36L2 ZNF292

Column: 12859_2023_5521_MOESM3_ESM.xls-Table_S4-Table_S4_Cander_drivers_identified_in_Tokheim_et_al_using_different_algorithms
Genes (197): AFDN AJUBA AKT1 ALK AMBRA1 AMOT APC AR ARHGAP35 ARID1A ARID1B ARID2 ARID4B ASXL2 ATG5 ATM ATRX AXIN1 B2M BABAM2 BAP1 BCOR BRAF BRCA1 BRCA2 BRD7 CASP8 CBFB CBX4 CCAR1 CCND1 CDC50A CDH1 CDK4 CDKN1A CDKN1B CDKN2A CEBPA CHD4 CHD8 CHEK2 CHUK CIC CNN2 CNOT9 COPS4 CREBBP CTCF CTDNEP1 CTNNB1 CUL2 DCUN1D1 DDX3X DDX5 DHX15 DICER1 DIS3 DNM1L DNMT3A EED EGFR EIF2S2 EIF4A1 EP300 EPHA2 ERBB2 ERBB3 ERRFI1 EZH2 FAT1 FBXW7 FGFR2 FGFR3 FUBP1 GIGYF2 GNPTAB GPS2 HLA-A HNRNPA1 HRAS HSP90AB1 IDH1 IDH2 INPPL1 IWS1 JAK1 JAK2 KANSL1 KAT8 KBTBD7 KDM5C KDM6A KEAP1 KLF4 KMT2A KMT2B KMT2C KMT2D KRAS LAMTOR1 MAP2K1 MAP2K4 MAP3K1 MAPK1 MAX MED12 MED23 MEN1 MGA MOAP1 MTOR MYC MYCN MYD88 MYO1B NAA15 NCOA2 NCOR1 NEK9 NF1 NF2 NFE2L2 NFE2L3 NKX3-1 NME4 NOTCH1 NRAS NSD1 PBRM1 PCBP1 PHF6 PIK3CA PIK3CB PIK3R1 POLA2 PPP2R1A PPP6C PRKACA PRKCI PRPF40A PSIP1 PTEN PTPN11 RAC1 RAF1 RASA1 RB1 RBM10 RHEB RHOA RNF111 RNF43 RPL11 RPL5 RUNX1 SEC22A SENP3 SENP8 SETD2 SF3A3 SF3B1 SIN3A SMAD2 SMAD3 SMAD4 SMARCA4 SMARCB1 SOS1 SOX4 SOX9 SP3 SPOP STAG2 STK11 TARDBP TCF7L2 TGFBR2 TNRC6B TP53 TP53BP1 TRAF3 TRIP12 TSC1 TTK TTR U2AF1 UBE2D3 USP28 USP9X VHL VPS33B WAC XPO1 ZC3H13 ZFP36L1 ZMYM4 ZNF318

Column: 12859_2023_5521_MOESM3_ESM.xls-Table_S4-Unnamed_1
Genes (417): ABCC4 ABCD2 ABCF3 ACOX1 ACSL4 ACTN1 ADD3 ADRA1A AFDN AGAP1 AGAP2 AHNAK AHNAK2 AIP AKAP9 AKR1C1 AKR1C4 ALDH3A1 ALK ALKBH5 AMPH ANAPC1 ANAPC10 ANKHD1-EIF4EBP3 ANKIB1 ANTXR1 ANXA2 ANXA6 APOBEC3D ARAF ARF3 ARHGAP11A ARHGAP15 ARHGAP23 ARHGAP24 ARHGDIB ARHGEF6 ARID1A ARID1B ASPM ASS1 AVEN BACH2 BAG4 BCCIP BCL9L BCR BLM BLZF1 BRAF BRCA1 BRD1 BRMS1 BRPF3 BUB1 BUB1B CAMK2D CAMSAP1 CAP1 CARMIL1 CASR CCDC28A CCDC9 CCNB2 CCND1 CD2AP CD2BP2 CD74 CD79B CDC25B CDH11 CDK16 CDK4 CDKN1A CEBPB CEBPZ CENPF CEP350 CEP43 CHD7 CIC CIDEA CLIP1 CLSPN CNOT12 CNOT8 CNTROB COX5B CPNE7 CREBBP CRTC3 CSF2RB CTCF CTNNB1 DAB2 DAP3 DCLK2 DENND4A DENND4C DENR DEPDC5 DHX38 DHX57 DLGAP5 DMXL1 DNM2 DNMT3B DOCK2 DRAM2 DSP DST DTNA DYNLT1 EGFR EIF5A2 EIF5B ENO2 ENY2 EPB41 EPB41L1 ERAP1 ERBB4 ERBIN ERCC5 ESR1 ETV6 EVPL EXO1 FAM114A1 FAM120B FAM13A FAM171A1 FAM47B FANCG FANCI FLG FLNA FLT3 FOXH1 FOXK1 FRYL FSAF1 GABPA GABRA3 GABRB1 GALNT10 GAPVD1 GCC1 GFAP GIT1 GIT2 GLUD1 GPD2 GPRC6A GRB10 GRHL1 GSN GTSE1 H2AC20 H2AZ2 H2BC14 HAS1 HFM1 HIF1A HIRIP3 HNRNPC HPS5 HRH1 HS6ST3 HSPA1A HSPD1 HTT HUWE1 IGF2BP1 IKZF4 IL16 INCENP IQGAP1 ITGB1 ITGB4 KANK2 KATNAL2 KCNE3 KCNH2 KCNN2 KIF13A KIF23 KIT KLC2 KLF12 KLHL25 KNL1 KNTC1 KRT20 LIMD1 LRGUK LRRK2 LUZP1 LYN LZTS1 MAGI3 MAML2 MAP1B MAP3K11 MAP7D3 MAPK6 MAPK8IP1 MAST4 MATN4 MCM4 MDM4 MET MGMT MINK1 MKI67 MLF2 MPRIP MRPS35 MTSS2 MUCL3 MYBPC3 MYD88 MYH2 MYH9 MYO10 NAT10 NAV1 NCOA7 NDUFV3 NEDD9 NFATC2IP NFATC4 NFKB2 NKRF NOL8 NPHS1 NUAK2 NUP188 NUP205 OPRM1 OSBPL10 PA2G4 PAK1 PCM1 PDE8B PDLIM2 PDLIM5 PENK PHC3 PHLDB2 PIK3C2B PIK3R1 PIK3R3 PKN3 PLCB3 PLD1 PLEC PLEKHA5 PLK1 POLQ POLR1B POLRMT POU4F1 PPFIA1 PPFIBP2 PPP1CB PPP1R1B PRKAG2 PRKCH PRKCQ PRKG1 PRPH PRRC2A PSMB6 PTGER4 PTPN11 PTPN13 PTPRCAP PTPRN PUM1 PUM2 PWP1 PXDN PYCR1 RAB34 RAB3GAP2 RAC1 RAF1 RAI1 RANBP2 RAP1B RBBP5 RBL2 RBM10 RBM15B RBM33 RBMS2 REPS1 RIF1 RMC1 RNF169 ROBO1 RPAP3 RPL21 RPL31 RPP38 RPS6 RPS8 RRN3 RRP1B RSF1 RSL1D1 RTRAF RUNX2 SACK1B SAFB2 SART3 SCAF1 SCRIB SEC16A SERBP1 SETX SF3B2 SFPQ SIN3A SIPA1 SIPA1L1 SIPA1L3 SLC36A2 SLC3A2 SLCO4C1 SMAD3 SMARCAL1 SMG6 SNW1 SON SOS2 SPAG9 SPATS2L SPHK2 SPIN4 SPTAN1 SRRM1 SRRM2 SSBP3 SSX2IP STAT3 STBD1 STK11 STRN SUPT5H SVBP SVIL SYDE1 SYNE1 SYNPO TAB2 TACC2 TAF3 TAOK2 TBC1D4 TCF20 TERF1 TEX2 TFG TGIF2 THRAP3 TJP2 TMEM134 TNS1 TNS3 TP53 TP53BP1 TPD52L2 TPM1 TPPP2 TRIM24 TRIP12 TROAP TRPC3 TSC1 TTF2 TTN TTYH2 TUBA1C TUBA3D TUBA4A TWIST1 UBC UBE2Z UBN1 USE1 USF1 USP34 UTRN VAMP8 VASP VCP WAPL XPC YBX1 YWHAZ ZBTB49 ZC3H4 ZFP62 ZFP91 ZMYND8 ZNF124 ZNF184 ZNF264 ZNF281 ZNF318 ZNF592 ZNF638 ZNF644 ZNF737 ZNF746

Column: 12859_2023_5521_MOESM3_ESM.xls-Table_S4-Unnamed_2
Genes (1966): A1CF A2M A2ML1 ABCA10 ABCA12 ABCA13 ABCA6 ABCA8 ABCA9 ABCB1 ABCB11 ABCB4 ABCB5 ABCC12 ABCC9 ABCD2 ABCG8 ACACB ACAN ACKR1 ACSS3 ACTC1 ACTG1 ACTN2 ACTRT1 ACVR1B ACVR2A ADAD1 ADAM18 ADAM2 ADAM29 ADAM30 ADAM7 ADAMTS12 ADAMTS16 ADAMTS18 ADAMTS19 ADAMTS2 ADAMTS20 ADAMTS3 ADAMTS5 ADAMTS9 ADAMTSL3 ADCY1 ADCY2 ADCY8 ADCYAP1R1 ADGRB3 ADGRE1 ADGRE3 ADGRF1 ADGRF4 ADGRG4 ADGRG7 ADGRL2 ADGRL3 ADGRL4 ADGRV1 ADIPOQ ADNP ADNP2 AFF2 AFF3 AFM AGBL1 AGL AGTR1 AGXT2 AHNAK AHNAK2 AIM2 AJUBA AK7 AKAP3 AKAP4 AKAP6 AKAP9 AKT1 ALB ALDH8A1 ALDOB ALK ALMS1 ALPK2 AMBN AMER1 AMER3 AMOT AMPD1 AMPH ANGPT1 ANK1 ANK2 ANK3 ANKRD12 ANKRD30A ANLN ANO3 ANO4 ANO5 ANPEP AOC1 AOX1 APBA2 APBB1IP APC APOB APOBR AR ARAP2 ARHGAP20 ARHGAP32 ARHGAP35 ARHGAP36 ARHGAP5 ARID1A ARID1B ARID2 ARID4B ARID5B ARMC3 ARMCX1 ARPP21 ARSF ASB17 ASB5 ASCL1 ASH1L ASPM ASTE1 ASTN1 ASTN2 ASXL1 ASXL3 ASZ1 ATAD2 ATF7IP ATM ATP10A ATP10B ATP10D ATP11C ATP12A ATP13A4 ATP13A5 ATP1A4 ATP2B2 ATP2B3 ATP7A ATP8A2 ATP8B4 ATR ATRNL1 ATRX AVPR1A B2M BAP1 BBS9 BBX BCAS1 BCHE BCL11A BCL2 BCL9 BCLAF1 BCOR BCORL1 BDKRB2 BDP1 BEND2 BEST3 BHMT BIRC6 BLTP1 BMP15 BMP5 BMPER BNC1 BNC2 BRAF BRCA1 BRCA2 BRD10 BRINP1 BRINP2 BRINP3 BRPF3 BRWD1 BRWD3 BTBD3 BTG1 BTNL8 C3 C3AR1 C6 C7 C8A C8B C9 CA10 CABS1 CACNA1C CACNA1E CACNA1S CACNA2D1 CACNA2D3 CACNG3 CADM2 CADM3 CADPS CALCR CALN1 CAMKV CAPN6 CAPSL CARD11 CARD6 CASP8 CASR CASS4 CATSPERB CATSPERD CBFB CBLB CBLL1 CBLL2 CCDC102B CCDC110 CCDC170 CCDC178 CCDC54 CCDC60 CCDC73 CCDC8 CCDC80 CCDC83 CCER1 CCKBR CCNB3 CCPG1 CCR3 CCR5 CCR8 CD163 CD163L1 CD1A CD1B CD1C CD1D CD1E CD226 CD5L CD93 CDH1 CDH10 CDH11 CDH12 CDH17 CDH18 CDH19 CDH2 CDH20 CDH4 CDH6 CDH7 CDH8 CDH9 CDK12 CDK17 CDKL5 CDKN1A CDKN1B CDKN2A CDSN CEBPA CECR2 CELF4 CEMP1 CEP97 CFAP47 CFAP61 CFH CFHR5 CFTR CHAMP1 CHD4 CHD5 CHD6 CHD7 CHGB CHL1 CHRM1 CHRM2 CHRM5 CHSY3 CIC CLCA4 CLCN1 CLDN8 CLEC14A CLEC4C CLSTN2 CLVS2 CMKLR1 CMTR2 CMYA5 CNBD1 CNGA2 CNGA3 CNGA4 CNGB3 CNKSR2 CNOT1 CNOT12 CNTN1 CNTN3 CNTN4 CNTN5 CNTN6 CNTNAP2 CNTNAP4 CNTNAP5 COL11A1 COL12A1 COL14A1 COL15A1 COL19A1 COL1A1 COL1A2 COL21A1 COL22A1 COL25A1 COL3A1 COL4A1 COL4A4 COL4A5 COL5A1 COL5A2 COL5A3 COL6A3 COL6A6 COL9A1 COLEC12 CORIN CPA3 CPA6 CPED1 CPS1 CPXCR1 CPXM2 CR2 CRB1 CREBBP CRISPLD1 CRNN CRP CRTAC1 CSMD1 CSMD2 CSMD3 CTCF CTCFL CTNNA2 CTNNA3 CTNNB1 CTNND1 CTNND2 CTSG CTTNBP2 CUBN CUL1 CUX1 CWH43 CXCR3 CXCR4 CYLC1 CYLC2 CYP1A1 CYP2C19 CYP4F12 CYP7B1 CYP8B1 DAB1 DACH1 DACH2 DACT1 DBH DCAF12L1 DCAF12L2 DCAF4L1 DCAF4L2 DCAF8L1 DCC DCDC1 DCHS2 DCLK3 DCSTAMP DCT DCX DDI1 DDIT4L DDR2 DDX3X DDX5 DEFB112 DEFB118 DENND2A DIAPH2 DICER1 DIDO1 DIS3 DISP1 DKK2 DLC1 DLG2 DLGAP2 DMD DMRT3 DNAH10 DNAH11 DNAH2 DNAH3 DNAH5 DNAH7 DNAH8 DNAH9 DNAI2 DNER DNMBP DNMT3A DOCK11 DOCK2 DOCK3 DOCK4 DOCK5 DOP1A DPH2 DPP10 DPPA2 DPPA4 DPYD DPYS DRD2 DRD3 DRD5 DSC1 DSC3 DSCAM DSCAML1 DSG1 DSG3 DSG4 DSP DTNA DUSP22 DUSP26 DYNC1I1 DYNC2H1 DYRK1A DYRK2 DYSF EBF2 EBF3 EDIL3 EDNRB EFCAB6 EFR3A EGFLAM EGFR EGR1 EGR2 EIF4A2 ELAVL2 ELF3 ELMO1 ENAM ENPEP ENPP2 ENPP3 EP300 EPB41L3 EPDR1 EPHA10 EPHA3 EPHA5 EPHA6 EPHA7 EPHB1 EPHB6 ERBB2 ERBB3 ERBB4 ERICH3 EVC2 EXPH5 EYA1 F13A1 F13B F2RL1 F5 F8 F9 FAM111B FAM135B FAM171A1 FAM171B FAM181A FAM47A FAM47B FAM47C FANCM FAP FASTKD3 FAT1 FAT2 FAT3 FAT4 FBLN2 FBN1 FBN2 FBN3 FBXL7 FBXO46 FBXW7 FCER1A FCRL1 FCRL2 FCRL3 FCRL4 FCRL5 FER1L6 FERD3L FEZF1 FGA FGB FGD5 FGD6 FGFR2 FGG FHL5 FIGN FILIP1 FLG FLG2 FLNC FLRT2 FLRT3 FLT1 FLT3 FMN2 FMR1 FMR1NB FN1 FNDC1 FOSL2 FOXA1 FOXG1 FOXP2 FPR2 FRAS1 FREM1 FREM2 FRMD7 FRMPD1 FRMPD4 FSCB FSCN3 FSHR FSTL5 FTMT FUBP1 FUT9 FYB1 FZD10 FZD2 FZD4 GABRA1 GABRA2 GABRA3 GABRA4 GABRA5 GABRA6 GABRB1 GABRB2 GABRB3 GABRG1 GABRG2 GABRG3 GABRQ GAD2 GAL3ST4 GALNT13 GALNT14 GALNT17 GARIN3 GARIN4 GAS2L2 GAS2L3 GATA3 GBP6 GC GDF2 GDF5 GDF6 GFRAL GGN GHR GHSR GIGYF2 GIMAP6 GIMAP8 GJA5 GJA9 GK2 GLI3 GLP2R GLRB GLYAT GNA13 GNAS GOLGB1 GP2 GPC5 GPC6 GPM6A GPR101 GPR139 GPR149 GPR158 GPR174 GPR21 GPR50 GPR55 GPR6 GPRASP1 GPRASP2 GPRC6A GPRIN1 GREB1 GRIA1 GRIA2 GRIA3 GRIA4 GRID1 GRID2 GRIK1 GRIK2 GRIK3 GRIN2A GRIN2B GRIN3A GRIP1 GRM1 GRM2 GRM3 GRM5 GRM7 GRM8 GRXCR1 GSPT2 GTF3C1 GUCY1A1 GUCY1A2 GUCY2C GUCY2F GYS2 GZMA H1-2 H1-4 H1-5 H2AC17 H3C2 H4C5 HAND2 HAO1 HAPLN1 HAVCR1 HBD HCN1 HCRTR2 HDAC9 HDC HDX HECW1 HECW2 HEPH HEPHL1 HFM1 HGF HHIPL2 HIVEP1 HIVEP3 HJURP HLA-DMB HMCN1 HMGCLL1 HNF1A HOXA1 HOXA4 HOXA6 HOXB1 HOXB3 HRAS HRC HRH1 HRH4 HSPA2 HTR1A HTR1E HTR1F HTR2C HTR3A HTR5A HUWE1 HYAL4 HYDIN ICE1 IDH1 IDH2 IFI16 IGSF1 IGSF10 IKZF3 IL18RAP IL1RAPL1 IL1RAPL2 IL21R IL7R ILDR1 IMPG1 IMPG2 ING1 INHBA INSRR INTS12 IQCN IQUB IRF2BP2 IRF6 IRS1 IRS4 ISL1 ISLR2 ITGA4 ITGA8 ITGAD ITGAM ITGAX ITIH2 ITIH5 ITIH6 ITK ITPR2 ITPRID1 ITPRIPL1 ITPRIPL2 IVL JAKMIP1 JAKMIP2 JCAD KALRN KANK1 KANSL1 KAT6A KBTBD4 KBTBD8 KCNA1 KCNA4 KCNA5 KCNA6 KCNB1 KCNB2 KCNC2 KCND2 KCND3 KCNG1 KCNG4 KCNH1 KCNH5 KCNH7 KCNH8 KCNJ12 KCNJ15 KCNJ3 KCNJ8 KCNK10 KCNK13 KCNK2 KCNN2 KCNQ3 KCNQ5 KCNS2 KCNS3 KCNT2 KCNU1 KCNV1 KCTD8 KDM5C KDM6A KDR KEAP1 KEL KHDRBS2 KIAA1210 KIAA1755 KIF21A KIF21B KIF2B KIF4B KIF5A KIRREL1 KIRREL2 KIT KL KLF5 KLHDC7A KLHL1 KLHL13 KLHL4 KLK15 KLK6 KMT2A KMT2C KMT2D KMT5B KNG1 KNL1 KPRP KRAS KRT13 KRT5 KRTAP26-1 KRTAP5-5 KSR2 KYNU LAMA1 LAMA2 LAMA3 LAMA4 LAMB1 LAMB4 LAMC1 LATS1 LCT LDB2 LDHC LELP1 LEPR LGR5 LGSN LHCGR LHFPL3 LHX8 LIFR LILRA1 LILRA4 LINGO2 LIPI LMNTD1 LMOD2 LMX1A LPAR1 LPAR3 LPAR4 LRFN2 LRFN5 LRIT2 LRP12 LRP1B LRP2 LRP6 LRRC18 LRRC30 LRRC4B LRRC4C LRRC66 LRRC7 LRRCC1 LRRIQ1 LRRIQ3 LRRK2 LRRN3 LRRTM1 LRRTM3 LRRTM4 LRTM2 LTBP1 LUM MACF1 MAF MAGEA10 MAGEA12 MAGEB1 MAGEB16 MAGEB18 MAGEB2 MAGEB3 MAGEB4 MAGEB6 MAGEC1 MAGEC2 MAGEC3 MAGEE1 MAGEE2 MAGEL2 MAGI2 MAP1A MAP1B MAP2 MAP2K1 MAP2K4 MAP3K1 MAP3K19 MAP3K4 MARCO MARK1 MAX MB21D2 MBD5 MBD6 MBL2 MC2R MC5R MCF2 MCF2L2 MCHR2 MDGA2 MECOM MED1 MED12 MED12L MED7 MEFV MEGF10 MEN1 MEPE MET MGA MGAT2 MGAT3 MGAT4C MIA3 MKI67 MKRN3 MLH3 MME MMP1 MMP13 MMP16 MMRN1 MN1 MNDA MOGAT3 MORC1 MPDZ MPEG1 MRGPRX1 MROH2B MROH9 MS4A1 MS4A14 MSH6 MSR1 MTCL3 MTM1 MTMR11 MTMR8 MTOR MTUS2 MUC16 MUC17 MUC4 MUSK MXRA5 MYC MYCBP2 MYCN MYCT1 MYD88 MYF5 MYF6 MYH1 MYH10 MYH11 MYH13 MYH15 MYH2 MYH7 MYH8 MYH9 MYLK MYO16 MYO18A MYO18B MYO3A MYO6 MYOCD MYOM2 MYPN MYT1 MYT1L NAALAD2 NAALADL2 NALCN NALF1 NAP1L2 NAP1L3 NAP1L5 NAT2 NAV3 NCAM2 NCAN NCKAP1L NCKAP5 NCOR1 NCR1 NDN NDST3 NDST4 NEBL NEFM NEGR1 NELL1 NELL2 NES NETO1 NEUROD4 NEUROD6 NEXMIF NF1 NF2 NFATC1 NFE2L2 NID1 NID2 NIN NIPBL NKX2-2 NLGN1 NLRC4 NLRP10 NLRP11 NLRP12 NLRP13 NLRP14 NLRP2 NLRP3 NLRP4 NLRP5 NLRP7 NLRP8 NLRP9 NME8 NMUR2 NOD2 NOL4 NOS1 NOTCH1 NOTCH2 NOTCH4 NOVA1 NPAP1 NPAS4 NPFFR2 NPM1 NPSR1 NPY1R NPY2R NPY5R NR1H4 NR3C2 NR4A2 NRAP NRAS NRG3 NRK NRXN1 NRXN2 NRXN3 NSD1 NTNG1 NTRK1 NTRK2 NUAK1 NUCLEOLIN NWD1 NXF3 NXPE4 NYAP2 NYNRIN OBI1 OC90 OCA2 ODAD2 ODF1 OGDHL OGT OLFM3 OLFM4 OLFML1 OPCML OR10A3 OR10A4 OR10A5 OR10A7 OR10AG1 OR10C1 OR10G8 OR10J1 OR10K1 OR10K2 OR10Q1 OR10R2 OR10S1 OR10T2 OR10X1 OR10Z1 OR11H6 OR11L1 OR12D2 OR13C4 OR13C8 OR13F1 OR13G1 OR14A16 OR14C36 OR14I1 OR1C1 OR1J4 OR1L1 OR1M1 OR1N2 OR1Q1 OR1S2 OR2A12 OR2A25 OR2A5 OR2AK2 OR2B11 OR2B6 OR2C3 OR2G2 OR2G3 OR2G6 OR2L13 OR2L2 OR2M2 OR2M4 OR2M5 OR2T1 OR2T10 OR2T11 OR2T4 OR2T6 OR2W1 OR2W3 OR4A15 OR4A16 OR4A5 OR4C11 OR4C12 OR4C13 OR4C15 OR4C16 OR4C3 OR4C6 OR4D11 OR4D5 OR4D6 OR4E2 OR4F6 OR4K1 OR4K13 OR4K14 OR4K17 OR4K2 OR4K5 OR4L1 OR4N2 OR4N5 OR4P4 OR4S2 OR4X2 OR51A7 OR51B2 OR51B4 OR51B6 OR51E1 OR51E2 OR51F2 OR51G1 OR51G2 OR51I1 OR51L1 OR51M1 OR51Q1 OR51S1 OR51T1 OR51V1 OR52A5 OR52E4 OR52J3 OR52N1 OR52N4 OR56A1 OR56A3 OR5A1 OR5A2 OR5AC2 OR5AR1 OR5AS1 OR5B12 OR5B17 OR5B2 OR5B3 OR5D13 OR5D14 OR5D16 OR5D18 OR5F1 OR5H6 OR5I1 OR5J2 OR5K4 OR5L1 OR5L2 OR5M11 OR5M8 OR5M9 OR5P2 OR5T1 OR5T2 OR5T3 OR5W2 OR6A2 OR6B1 OR6C68 OR6C75 OR6F1 OR6K2 OR6K3 OR6K6 OR6M1 OR6N1 OR6N2 OR6T1 OR6V1 OR6Y1 OR7G1 OR8B4 OR8B8 OR8D1 OR8D2 OR8D4 OR8H1 OR8H2 OR8I2 OR8J1 OR8J3 OR8K1 OR8K3 OR8K5 OR8U3 OR9G4 OR9K2 OSMR OTOF OTOL1 OVCH1 P2RY10 PABPC5 PAK5 PALM2AKAP2 PAPPA PAPPA2 PAQR9 PARD3 PASD1 PAX1 PAX5 PBRM1 PCBP1 PCDH1 PCDH10 PCDH15 PCDH17 PCDH18 PCDH19 PCDH20 PCDH7 PCDH9 PCDHA11 PCDHA12 PCDHA13 PCDHAC2 PCDHB1 PCDHB11 PCDHB12 PCDHB14 PCDHB4 PCDHB5 PCDHB6 PCDHB7 PCDHGA2 PCDHGA3 PCDHGB3 PCED1B PCF11 PCK1 PCLO PCNX2 PDE10A PDE1C PDE3A PDGFRA PDGFRB PDHA2 PDILT PDP1 PDYN PDZD2 PDZRN3 PDZRN4 PEG3 PENK PEX5L PGBD1 PGBD2 PGK2 PGLYRP3 PHACTR3 PHF20L1 PHF3 PHF6 PHLDB2 PI15 PIGO PIGR PIK3C2G PIK3CA PIK3CB PIK3CG PIK3R1 PIK3R5 PIKFYVE PITX2 PIWIL1 PKD1L1 PKHD1 PKHD1L1 PLA2G4A PLCB1 PLCB4 PLCE1 PLCH1 PLCL1 PLCL2 PLCXD3 PLD5 PLEKHA6 PLEKHG1 PLEKHH2 PLG PLPPR4 PLXDC2 PLXNA4 PLXNB2 PMEL PMFBP1 PNLIP PNLIPRP3 PNMA8A POF1B POLQ POM121L12 PON1 POSTN POT1 POU4F2 PPARGC1A PPFIA2 PPIG PPP1R15A PPP1R26 PPP1R3A PPP1R9A PPP2R1A PPP3R2 PRB4 PRDM1 PRDM14 PRDM2 PRDM9 PREX1 PREX2 PRG4 PRKAA2 PRKCB PRKCG PRKD1 PRKG1 PRKN PRLR PRMT6 PROKR2 PROX1 PRR16 PRR21 PRRG3 PRSS1 PRSS58 PTCH1 PTCHD1 PTCHD3 PTCHD4 PTEN PTGFR PTGIS PTN PTPRB PTPRC PTPRD PTPRH PTPRM PTPRR PTPRT PTPRZ1 PURG PWWP3B PXDN PXDNL PYHIN1 PZP QRICH2 QSER1 RAG2 RALYL RANBP3L RANBP6 RASA1 RB1 RBAK RBBP6 RBFOX1 RBM11 RBM12B RBM15 RBM15B RBM47 RBM6 REG1A REG1B REG3A REG3G RELN RESF1 REST RFX6 RGS22 RGS4 RGS7 RHAG RHOA RIMBP2 RIMS1 RIMS2 RIT2 RNASE10 RNASE11 RNF139 RNF148 RNF17 ROBO1 ROBO2 ROBO4 RORB ROS1 RP1 RP1L1 RPE65 RPL10L RPS6KA6 RPTN RSPH6A RSPO2 RTL1 RTL3 RTL4 RTL9 RTN1 RUNX1 RUNX1T1 RXFP2 RXFP3 RXRG RYR1 RYR2 RYR3 S1PR1 SACK1B SAGE1 SALL2 SALL3 SALL4 SAMD3 SAMD7 SAMD9 SAMD9L SAMHD1 SATB1 SATB2 SCAF11 SCAND3 SCEL SCG2 SCN10A SCN11A SCN1A SCN2A SCN3A SCN5A SCN7A SCN9A SDK1 SDR16C5 SECISBP2L SELE SELP SEMA3A SEMA3D SEMA3E SEMA5A SEMA6D SEMG2 SEPHS2 SERPINA12 SERPINA3 SERPINA4 SERPINA6 SERPINA7 SERPINB13 SERPINB7 SERPING1 SERPINI1 SERPINI2 SETBP1 SETD2 SETDB1 SEZ6L SF3B1 SFMBT2 SGCD SGCG SGCZ SGIP1 SGK1 SH3TC2 SHANK1 SHPRH SHROOM3 SI SIGLEC12 SIGLEC6 SIGLEC8 SIM1 SIPA1L2 SLC10A2 SLC12A1 SLC12A5 SLC13A1 SLC14A1 SLC16A14 SLC17A4 SLC17A6 SLC17A8 SLC1A6 SLC22A16 SLC26A3 SLC26A5 SLC26A7 SLC27A2 SLC27A6 SLC30A8 SLC35F1 SLC39A12 SLC44A5 SLC45A2 SLC4A10 SLC4A4 SLC5A12 SLC5A7 SLC5A8 SLC6A13 SLC6A15 SLC6A3 SLC6A5 SLC7A13 SLC8A1 SLC8A3 SLC9A4 SLC9C1 SLC9C2 SLCO1A2 SLCO1B1 SLCO1B3 SLCO1C1 SLCO4C1 SLCO6A1 SLFN5 SLIT2 SLIT3 SLITRK1 SLITRK2 SLITRK3 SLITRK4 SLITRK5 SLITRK6 SMAD2 SMAD4 SMARCA4 SMARCB1 SNCAIP SNRPN SNTG1 SNTG2 SOBP SON SORCS1 SORCS3 SORL1 SOS1 SOX5 SP140 SP4 SPACA3 SPAG16 SPAG17 SPAM1 SPANXN2 SPANXN3 SPATA16 SPATA18 SPATA31E1 SPATS1 SPEF2 SPEN SPHKAP SPOCK3 SPOP SPRED2 SPRY3 SPTA1 SRCAP SRRM2 SRRT SRSF2 SSTR4 ST18 ST6GAL2 ST6GALNAC3 STAB2 STAC STAG1 STAG2 STEAP4 STK11 STK31 STON1-GTF2A1L STON2 STXBP5L STYK1 SULF1 SULT1B1 SV2B SVEP1 SYBU SYCP1 SYNDIG1 SYNE1 SYT1 SYT10 SYT16 SYT4 SYT9 TAAR5 TAAR6 TAB3 TACC2 TACR3 TADA2B TAF1L TAGAP TARS2 TAS2R1 TAS2R16 TASOR2 TBC1D25 TBC1D8B TBL1XR1 TBX15 TBX18 TBX22 TBX3 TBX5 TCF20 TCHH TCHHL1 TCN1 TDRD5 TDRD6 TECRL TECTA TENM1 TENM2 TENM3 TENT5C TEP1 TESPA1 TET1 TET2 TEX13A TEX15 TFAP2D TFPI2 TG TGFBR1 TGFBR2 TGM6 THBS1 THBS2 THEMIS THOC2 THSD7A THSD7B TIAM1 TIMD4 TINAG TKTL2 TLL1 TLR4 TLR6 TLR7 TMC2 TMC5 TMEM108 TMEM132B TMEM132D TMEM200A TMEM225 TMPRSS11F TMPRSS15 TMTC1 TMTC2 TMTC3 TNC TNIK TNN TNR TOX2 TP53 TP63 TPO TPP1 TPTE TRAT1 TRHDE TRHR TRIM42 TRIM58 TRIM60 TRIML1 TRIML2 TRIP12 TRO TRPA1 TRPC4 TRPC5 TRPC6 TRPC7 TRPM1 TRPM3 TRPM6 TRPS1 TRPV5 TRPV6 TSHR TSHZ1 TSHZ2 TSHZ3 TTI1 TTLL2 TTN TUBA3C TUSC3 TXNDC2 TXNIP TYR U2AF1 UBE2NL UBQLN3 UBQLNL UBR5 UGT2B4 UGT2B7 UGT3A1 UGT3A2 UNC13C UNC45B UNC5C UNC5D UNC79 USH2A USP26 USP29 USP34 USP49 USP9X UTRN VANGL2 VCAM1 VCAN VEGFC VGLL3 VHL VIRMA VN1R2 VNN2 VPS13A VPS13B VPS13C VPS41 VPS50 VRTN VWA3B VWC2L WDFY3 WDR17 WDR49 WDR6 WFIKKN2 WNK1 WNK3 WNT2 WSCD2 WT1 XDH XIRP1 XIRP2 XYLT1 YTHDC1 YY2 ZAN ZBBX ZBTB21 ZBTB3 ZBTB34 ZBTB7B ZBTB9 ZC3H12A ZC3H13 ZDBF2 ZEB1 ZEB2 ZFHX3 ZFHX4 ZFP2 ZFP36L1 ZFP36L2 ZFP37 ZFP42 ZFPM2 ZHX2 ZIC1 ZIC4 ZIM3 ZMYM1 ZNF107 ZNF117 ZNF121 ZNF132 ZNF136 ZNF148 ZNF155 ZNF208 ZNF215 ZNF217 ZNF229 ZNF233 ZNF234 ZNF235 ZNF254 ZNF257 ZNF267 ZNF268 ZNF275 ZNF292 ZNF311 ZNF320 ZNF337 ZNF33A ZNF345 ZNF347 ZNF382 ZNF43 ZNF436 ZNF440 ZNF441 ZNF454 ZNF461 ZNF462 ZNF480 ZNF485 ZNF488 ZNF493 ZNF513 ZNF514 ZNF521 ZNF526 ZNF536 ZNF546 ZNF551 ZNF555 ZNF556 ZNF560 ZNF563 ZNF569 ZNF570 ZNF574 ZNF578 ZNF583 ZNF594 ZNF599 ZNF615 ZNF623 ZNF624 ZNF626 ZNF646 ZNF648 ZNF665 ZNF667 ZNF676 ZNF681 ZNF687 ZNF711 ZNF716 ZNF749 ZNF776 ZNF80 ZNF804A ZNF804B ZNF808 ZNF813 ZNF831 ZNF836 ZNF85 ZNF862 ZNF875 ZNF92 ZNF99 ZP4 ZPBP ZPLD1 ZSCAN1 ZSCAN31 ZSCAN4 ZSWIM2

Column: 12859_2023_5521_MOESM3_ESM.xls-Table_S4-Unnamed_3
Genes (160): ABCA7 ACTG1 ACVR1B ADGRE3 ALB APC ARID1A ARID2 ARL15 ARMCX1 ATM ATRX B2M BAP1 BIRC6 BLVRA BRAF BRCA2 BRWD3 C12orf57 C3orf62 C8orf34 CAMKV CAPG CASP8 CBFB CCDC117 CCM2 CCNC CCR3 CDCP1 CDH1 CDK12 CDKN1A CDKN1B CDKN2A CEBPA CELF1 CENPB CFAP300 CHD4 CHRDL1 CIC CLEC4C CNOT4 COL11A1 COX7B2 CREBBP CTCF CTNNB1 CYB5B DDX3X DDX5 DHX16 DNMT3A EIF1AX EIF4A2 ELF3 EMG1 EP300 ERBB2 ERBB3 F5 FAM234B FAT1 FBXW7 FCER1G FGFR1 FLT3 FUBP1 FUS GALNTL5 GATA3 GIGYF2 GK2 GLIPR2 GOLM1 GPS2 GRK1 GZMA H2BC17 HDAC1 HGF HRAS ID3 IDH1 IFT88 IKZF2 INO80C KATNAL1 KCNMB4 KDM5C KDM6A KRAS LPAR2 LUC7L2 LYN MAP2K4 MAP3K1 MAPK1 MBNL3 MORC4 MS4A1 MSI1 MYL6 MYO5A NAP1L2 NCOR1 NF1 NF2 NFE2L2 NPM1 NRAS PBRM1 PCOLCE2 PHF6 PIK3CA PIK3R1 POT1 PTEN PTMS RAB18 RANBP3L RASA1 RB1 REL RFC4 RHOA RIT1 SARM1 SETD2 SMAD2 SMAD4 SMARCB1 SPOP STAG2 STK11 STK31 SUFU TAS2R30 TBL1XR1 TET2 TGFBR2 TM9SF1 TMCO2 TMED10 TMEM107 TNFRSF9 TP53 TRIM8 U2AF1 UNKL UPP1 USO1 VHL VN1R2 WDR47 YOD1 ZNF268 ZNF345

Column: 12859_2023_5521_MOESM3_ESM.xls-Table_S4-Unnamed_5
Genes (574): ACER2 ACSM2A ADIPOQ ADORA3 AGTR1 AIDA AKT1 ALG10 ANGPTL7 APC APEX1 APOC3 AQP11 AQP12A AQP2 ARHGEF38 ARID1A ARL16 ASB14 ATG5 ATP6AP2 ATPAF2 BAG4 BCL2 BCL2L11 BHMT2 BMERB1 BPIFB3 BRAF BRD9 BRIX1 C12orf43 C16orf78 C19orf33 C1orf105 C1orf115 C1orf210 C1orf52 C9 CABP5 CACNG3 CADM3 CAMLG CASP14 CASP8 CBY2 CCDC60 CCK CCL1 CCL18 CCL2 CCM2L CCNB1IP1 CCND3 CCNJ CD164 CD1D CD28 CD63 CDH10 CDH18 CDH7 CDK3 CDK4 CDKL4 CDKN2A CEP19 CFAP298 CFHR1 CFHR3 CFHR4 CHCHD4 CHMP7 CHRNB2 CHRNE CLCNKB CLEC12B CLEC3A CLEC4E CLEC5A CNGA3 CNOT6L CNOT9 CNPY2 CNTNAP2 COMMD2 COPZ2 COX4I1 COX6A2 COXFA4L3 CPLANE2 CRISPLD1 CRYBB2 CSN3 CST1 CST2 CST4 CT45A5 CTCF CTNNB1 CTSG CXorf58 CXorf65 CYLC2 CYP2D6 CYP4A22 CYP4F2 CYTL1 DCAF12L2 DCAF4L2 DCD DCN DCXR DDX3X DEFB114 DHFR2 DHODH DKK2 DMRTB1 DNAJC12 DNASE1L1 DNMT3A DPRX DPYSL4 EFNB3 EGFR EIF1AX EIF2B1 EIF2S2 EIF4EBP1 ENTR1 EPCIP EPO ERBB2 FAAP20 FAM209A FAM3B FAM47B FAM50B FBXW7 FGF13 FGF14 FGF6 FGFR2 FGFR3 FIGNL2 FKBP1A FNDC5 FOLR1 FOXA1 FOXQ1 FPR2 FREY1 FUOM GABRA1 GABRA5 GABRA6 GABRG1 GAGE10 GAL GATC GDF3 GDPD5 GFI1B GGCT GH2 GLYCTK GNG2 GNGT1 GNRHR GPR141 GPR20 GPR45 GPX7 GRM3 GRXCR1 GRXCR2 GSTA4 GSTA5 GTSF1 H1-2 H1-7 H2AC14 H2AC20 H2AC7 H2BC17 H2BC21 H2BC26 H2BC5 H2BC9 H2BW1 H3C2 H3C3 H3C4 H4C2 H4C5 HAO2 HBD HEPACAM HLA-DRB1 HMGB3 HNRNPA1 HNRNPA3 HOPX HOXD9 HRAS HS6ST1 HSPB2 IBSP ICOS ID3 IDH1 IDH2 IFI27 IFITM1 IFNA10 IFNW1 IFT38 IFTAP IGFBP3 IGFL2 IL17A IL17B IL1B IL21 IL22 IL3 IL36B IL36G IL7R ING1 ING2 IQCJ ITGB7 JPH3 JUN KAT8 KCNE1 KCNK9 KCTD7 KDELR1 KEAP1 KHDC3L KIR2DL3 KLHL21 KLK6 KLK8 KLRF1 KNSTRN KRAS KRT12 KRT15 KRTAP13-1 KRTAP19-1 KRTAP19-3 KRTAP20-2 KRTAP4-11 KRTAP4-5 KRTAP5-4 KRTAP6-2 LAMTOR1 LCE1E LCMT1 LDAF1 LELP1 LEPROT LGALS13 LHFPL1 LIAS LILRA3 LILRA6 LIPT1 LPAR4 LRRIQ3 LUM LYLDT1 MAEL MAGEA6 MAGEA8 MAP2K1 MAP2K3 MAP2K4 MAPK1 MARS2 MAX MBP MC5R MED22 METTL5 MFSD2B MGAT4C MICU3 MID1IP1 MOBP MORN5 MPLKIP MPPED2 MRI1 MRPS17 MRTO4 MSRB1 MTRF1L MYCN MYD88 MYL11 MYL2 MYL7 NAA11 NBPF10 NCMAP NCR1 NDUFV2 NFE2L2 NHERF2 NIPSNAP2 NMRK1 NR2E3 NRAS NRG3 NUDT1 NUDT14 NUTF2 ODAM ODF4 ONECUT2 OPN1LW OPRPN OR10A3 OR10A6 OR10AG1 OR10G7 OR10G9 OR10S1 OR10T2 OR11L1 OR1J2 OR1S2 OR2B11 OR2J3 OR2L13 OR2L3 OR2M3 OR2M4 OR2T3 OR2T33 OR2T4 OR2T6 OR4A16 OR4A47 OR4A5 OR4C13 OR4E2 OR4M2 OR51F2 OR52E6 OR5A1 OR5AS1 OR5H1 OR5H14 OR5K1 OR5L1 OR5M1 OR5M10 OR5W2 OR6C75 OR6T1 OR7E24 OR8D1 OR8D2 OR8H1 OR8H3 OR8K3 ORAI3 OTOP2 OTOR P2RY10 PCBP1 PCDHA9 PCDHB13 PCDHB9 PDCD2L PDPN PDYN PEBP1 PENK PFN4 PGLYRP3 PGM5 PHF5A PHLDA3 PI15 PIK3CA PIK3R1 PIM1 PIM3 PLIN1 PNMT PNOC POLR2G POM121L12 POU6F1 PPDPFL PPIL1 PPP1R18 PPP3R2 PPP4C PPP6C PPT2 PRAMEF11 PRB3 PRB4 PRDM7 PRKAR2B PRNP PROP1 PRSS16 PTEN PTH2 PTPN11 PTX3 RAB40AL RAB5C RAC1 RAF1 RALYL RARRES2 RASSF2 RB1 RBM43 RCC1L REG1B REG4 RGR RGS11 RGS13 RHEB RHOA RHOG RIT1 RNASE3 RPL27 RPL31 RPS27A RRAS2 RSPO2 RSU1 RUNX1 RXRA S100A7A S100A8 SAMSN1 SCARA5 SCGB2B2 SCML4 SCO1 SF3B1 SGCG SHISA5 SIAH3 SKP1 SLC16A2 SLC1A6 SLC25A15 SLC25A32 SLC25A33 SLC2A4RG SLC30A8 SLC35E1 SLC35G3 SLC39A3 SLC48A1 SLC49A4 SLC5A7 SLC67A1 SLC9A1 SMAD4 SMARCA4 SMIM21 SMR3B SNCA SNN SNRPD3 SNURF SNX15 SOCS5 SOX17 SPDEF SPINK9 SPOP SPRR1A SRL SRSF2 SSX3 ST13 ST3GAL2 ST6GAL2 STK11 SUMO3 SYT1 SYT16 TAC1 TAF1A TAS2R30 TAS2R50 TCEAL8 TDRD10 TFDP1 TFF2 TGFA TGIF2LX THAP3 TIMM8A TIMP2 TINAG TM4SF20 TMED9 TMEM100 TMEM147 TMEM151B TMEM213 TMEM229B TMEM259 TMEM47 TMEM86A TNFRSF9 TNFSF12 TNNC1 TP53 TP53INP2 TP63 TPTE TPTE2 TRA2B TRIM58 TRIML1 TSG101 TSPAN4 TTR TUB TUBA3C TWIST1 TXNDC17 TYMP U2AF1 UBE2D3 UBFD1 UCN3 UFC1 UNG USE1 VAX1 VHL VMA22 VPS37C VSTM2B VWC2 WHR1 WIF1 WNT11 YAF2 ZDHHC4 ZFAND5 ZFP36L2 ZMPSTE24 ZNF503 ZNF536 ZNF561 ZNF653 ZNF703 ZNF717 ZNF780A ZNF844 ZNF878 ZSCAN23

Column: 12859_2023_5521_MOESM3_ESM.xls-Table_S4-Unnamed_6
Genes (6): ARHGEF38 BCL2 HSPA1L PRB2 SLC25A5 TMEM216

Column: 12859_2023_5521_MOESM3_ESM.xls-Table_S4-Unnamed_7
Genes (194): ACVR1B ACVR2A AJUBA ALB ALDOB AMBRA1 AMER1 AMOT ANKRD46 APC ARHGAP35 ARID1A ARID1B ARID2 ARID4B ASXL1 ASXL2 ATAD2 ATG14 ATG5 ATM ATRX AXIN1 B2M BABAM2 BAP1 BCL9 BCLAF1 BCOR BRCA1 BRCA2 BRD7 BTBD7 C2CD5 CASP8 CBFB CCAR1 CCDC88A CD1D CDC73 CDH1 CDK12 CDKN1A CDKN1B CDKN2A CEBPA CEP128 CHD2 CHD8 CIC CMTR2 CNOT1 COPS4 CREBBP CSDE1 CSMD3 CTCF CUL1 DACH1 DCHS1 DDX3X DHX15 DIXDC1 DNER DNM1L DNMT3A EIF2AK3 ELF3 EP300 EPB41L4A EPHA2 EPS8 EXO5 FANCM FAT1 FBN2 FBXW7 FN1 FOXA1 FUBP1 GATA3 GGCT GIGYF2 GNPTAB GPS2 GSE1 HERC1 HERC4 HLA-A HLA-B HMCN1 HSP90AB1 IDH2 IFNGR2 INPP4A IWS1 KANSL1 KDM5C KDM6A KEAP1 KMT2A KMT2B KMT2C KMT2D KMT2E LARP4B MAP2K4 MAP3K1 MAP4K3 MBD1 MBD6 MBNL1 MEN1 MGA MKLN1 MOAP1 MYO6 NAA25 NCOA2 NCOR1 NF1 NF2 NFE2L2 NIPBL NIT1 NOTCH1 NOTCH2 NPM1 NSD1 PBRM1 PIK3R1 PPM1D PTEN RAPGEF6 RASA1 RB1 RBBP6 RBM10 RBM26 RC3H2 RERE RIMS2 RPL5 RUNX1 SCAF11 SETD1B SETD2 SFPQ SMAD2 SMAD4 SMARCA4 SMARCB1 SMARCC2 SOX9 SPEN SPSB2 STAG2 STK11 TBL1XR1 TBX3 TCF12 TCF7L2 TET2 TEX11 TFDP2 TGFBR2 THRAP3 TMPO TNRC6B TP53 TP53BP1 TRAF3 TRIP12 UBR5 UNC13C USP28 USP9X VHL WDR33 WDR47 WT1 WWP1 ZC3H13 ZFHX3 ZFP36L1 ZFP36L2 ZGRF1 ZMYM3 ZNF234 ZNF292 ZNF318 ZNF600 ZNF750 ZNF800

Column: 12859_2023_5521_MOESM3_ESM.xls-Table_S4-Unnamed_8
Genes (51): AKT1 ALK BRAF CD79B CDK4 CHD4 CTNNB1 DKK2 EGFR ERBB2 ERBB3 FGFR2 FGFR3 FLT3 GNRHR HRAS IDH1 IDH2 JUN KRAS KRT15 MAP2K1 MAPK1 MAX MB21D2 MTOR MYCN MYD88 NAP1L4 NFE2L2 NRAS PIK3CA PPP2R1A PPP6C PTH2 PTN PTPN11 RAC1 RAF1 RHEB RHOA RRAS2 RXRA SF3B1 SLC49A4 SPOP TAF1A TTR U2AF1 XPO1 ZDHHC4

Column: 12859_2023_5521_MOESM3_ESM.xls-Table_S4-Unnamed_9
Genes (132): ACVR1B ACVR2A AGTR2 AKT1 AMIGO1 APC ARHGAP35 ARID1A ARID2 ATM ATP13A3 ATRX AXIN1 B2M BAP1 BCL2 BCR BLVRA BRAF BRD7 BTK CARD11 CBFB CD74 CDC50A CDH1 CDKN1A CDKN2A CEP78 CHPT1 CIC COPS3 CREBBP CTDNEP1 CTNNB1 CYP2E1 DAXX DDX3X DTX3L EBF1 EEF1A1 ESX1 EZH2 FADD FAS FBXO11 FBXW7 FGFR1 FOXO1 FUBP1 GATA3 GNA13 GNAI2 GPR4 GRB2 GSE1 GYS2 HACD4 HLA-B ID3 IDH1 IRF1 JUNB KBTBD4 KDM6A KEAP1 KLHL14 KLHL21 KLHL6 KMT2C KMT2D KRAS LMTK2 LRRC4C MAP2K4 MAP3K1 MATN1 MEF2B MEN1 MUCL3 MYD88 NF1 NOTCH1 NRAS NXF1 P2RY8 PBRM1 PCBP1 PDK3 PEX14 PIK3CA PIK3R1 PLK1 PPP2R1A PRKAR1A PRKCD PTCH1 PTEN RB1 RBM10 RGS22 RHOA RNF43 RPL22 RPL5 RPS6KA3 RRAGC SETD2 SF3B1 SLC25A35 SMAD4 SMARCA4 SMO SOX9 SPATA19 SPOP STAT3 STAT6 STK11 TBL1XR1 TCF12 TFAP4 TGFBR2 TGIF2 TNFRSF14 TNRC6B TP53 TRIM17 TYR VCAN VHL ZNF358
